Gene lists read by software from the paper's tables and supplementary files (Rummagene). Names were converted to human gene symbols, whatever the organism studied; row order is not kept.

Genes (11): ARHGDIA, CTSG, ELANE, FIP1L1, GCH1, PDGFRA, PLBD1, PRTN3, S100A8, SNAP23, TAPBP
Column: fimmu-16-1613557.nxml-Table_1-Gene

Paper: PMC12727583
